Paper: PMC5950526
Gene lists read by software from the paper's tables and supplementary files (Rummagene). Names were converted to human gene symbols, whatever the organism studied; row order is not kept.

Column: ol-15-06-8545.nxml--Cox_filter_with_RGE
Caption: by the proposed procedure, the Cox-TGDR and the separate LASSO analysis are listed in **Table II**  Resulting prognostic gene signatures by the proposed procedure, the Cox-TGDR method and the separate LASSO analysis for each subtypeOverlapped genesa (30.2%)COMMD6DR1MICALCLPRMT6SEMA3AIBTKHUS1BDDB2RNF32PPCDCZNF91DRD4IL5RAASCL2GABARAPL1NRG1GTF2A1LPRLHRDCP1BNUP205PLEKHG4EMBADAM2SSR4FAM71CKRT2SIM1PAPPA2EPB41L1PAIP2BTM4SF1KRT15
Genes (35): RABGAP1, AAGAB, CYP1A2, ERMAP, ABCA2, FBXO44, SIRPB1, PAH, SAP30L, NEURL2, EBAG9, SPINK5, BRDT, NLRP4, BRSK1, GRK7, PLCD4, CA6, ADCYAP1R1, NEFH, CRISP3, CTNNA3, SNX24, DDC, SLC22A4, N4BP3, CCNO, CWC25, GABRB1, GRM6, PIWIL4, CETN2, RAB3C, TAC3, TACR1

Column: ol-15-06-8545.nxml--LASSO
Genes (44): SLC17A1, CYP3A4, ZNF518A, PASK, NCOA7, NUAK1, GABRA4, MASP1, CCDC42, CKAP2, ANKRD7, RAET1E, SLC22A9, CYP19A1, CCT4, PDYN, GCNT1, TCAF1, EVC2, BCAP29, ZFAND5, CPN2, ACLY, FGF4, RBM11, KLF2, SOX18, EBNA1BP2, MMP20, PKN2, EIF1AY, NUDT5, SERPINE2, RYR3, PTPN2, KCNJ8, BFSP2, ERP44, PGS1, BHLHE41, ZPBP, PLAC8, NYNRIN, TAF1B

Column: ol-15-06-8545.nxml--Cox-TGDR
Genes (9): EBAG9, LMTK2, KRT15, NF2, FCER1A, WNT7A, ENG, TACR1, MTRES1

Column: ol-15-06-8545.nxml--Unnamed_3
Genes (10): TNS2, MASP1, CDH5, SATB1, TMF1, CRYAA, RAD50, IL1A, ZPBP, AKT1

Column: ol-15-06-8545.nxml--Unnamed_4
Genes (29): ALOX12, AKAP4, IL38, NUMA1, CD177, TRIM63, DNAJB2, MMP3, PKP1, TTPAL, NGFR, GCNT1, ALOX12B, ELSPBP1, CEACAM3, E2F2, PITX1, SLC6A2, CPSF7, SARS2, ACTR1B, SLC2A4, COL23A1, CARD16, RNF220, LSM10, ABCC2, AP4E1, RHOD

Column: ol-15-06-8545.nxml--Unnamed_5
Genes (44): VAV2, GPR26, RAD52, NUP88, FBXW7, PSMF1, LMX1A, ZNF417, GNRHR, EIF2B1, BIRC3, RFXAP, S100A1, N4BP3, STXBP6, KCNA10, IL5, PAH, MBD6, GRIN2B, UPK2, KLK6, LINGO1, FUBP3, KRT85, SLC1A6, PRKAG1, ZBTB25, RGS13, MAP4, JDP2, H1-2, POLR1G, FGF10, RAPSN, RRP1B, APIP, EPHA4, CLNK, RDX, NFIB, ATG4B, ARG1, FANCC

Column: ol-15-06-8545.nxml--Unnamed_6
Genes (32): DRD4, TM4SF1, GTF2A1L, SEMA3A, EMB, PPCDC, DDB2, COMMD6, DR1, ZNF91, PAIP2B, ASCL2, GABARAPL1, PLEKHG4, PAPPA2, KRT15, NUP205, IL5RA, NRG1, DCP1B, MICAL2, PRLHR, SIM1, GARIN6, IBTK, RNF32, KRT2, ADAM2, HUS1B, PRMT6, SSR4, EPB41L1
